Paper: PMC11049089
Gene lists read by software from the paper's tables and supplementary files (Rummagene). Names were converted to human gene symbols, whatever the organism studied; row order is not kept.

Column: cells-13-00701.nxml-Table_1-TLR
Genes (10): TLR1 TLR10 TLR2 TLR3 TLR4 TLR5 TLR6 TLR7 TLR8 TLR9
